Source: Rummagene, which extracts columns of genes from supplementary tables. Genes are given as human symbols even where the study used another organism, and not in the table's order.

Genes (979): ZNF705A, PHOX2A, ZNF394, ST18, TFAP2B, KLF12, TRPS1, ETS2, NR2C1, MYB, MYF6, ZNF830, ZNF280A, FOXJ2, ZNF532, PBX3, HOXA4, ZNF7, ZNF343, ZNF605, HOXB13, ONECUT1, ZNF235, HOXB1, EN2, UNCX, SOX2, HMG20A, MESP1, ZNF317, NR1H3, ZNF334, GTF2IRD2, ZNF679, NKX2-5, TBPL2, HSF2, ISL1, RFX2, LHX2, ZNF264, DMTF1, ZNF407, E2F4, POU2AF1, ZNF250, ZNF408, PCGF2, EBF4, DRGX, ELF1, ZNF273, ZNF768, MYBL2, FAM170A, FOXC1, CEBPE, SOX7, TCF3, HIF1A, FOXF2, MEF2C, MBNL2, MESP2, TBP, ZNF207, E2F3, ZKSCAN1, AHR, ZFHX4, TIGD5, YY1, RFX7, ZNF223, ZNF680, ZNF48, MEOX1, NR4A3, DZIP1, GSC2, MEF2B, ZNF286A, ZFPM1, ZNF300, ZNF423, ZNF488, TEAD4, ZNF287, TSHZ2, ZBTB7C, POU5F1, PRRX2, ZNF154, ISL2, DBP, DRAP1, TERF1, ZNF319, ZNF705G, ZNF875, ZFP91, ZNF592, TERB1, SOX4, ATF1, RAG1, ZSCAN25, AEBP1, POU5F1B, HES7, MAFB, ZBTB10, EBF3, MAF, SOX9, HOXB8, DMRTA1, THAP11, IRF9, ZNF304, TCF7, ZNF775, ZNF410, ZBTB22, DPF3, GATA3, ZNF696, KIN, TFEB, ZNF34, NFE2L3, E4F1, THAP1, ZHX2, ZBTB5, IRF7, KLF5, PROP1, FOXN1, RREB1, ZSCAN9, PURA, YBX2, OLIG3, FOXS1, ZBTB21, NACC2, NPAS1, NKX2-8, ZNF28, ZNF385C, BHLHA9, MAFK, TFAP2C, ZNF263, ZNF597, SRF, ZNF234, CBX2, ZNF624, IKZF5, NPAS4, AKAP8, PRR12, NFATC3, HIVEP2, GPBP1, PEG3, ZNF664, GLIS2, ATMIN, ZNF316, E2F1, ASCL4, HEY1, ZBTB6, MEF2A, SOX15, NCOA3, FOXD4, RARG, ZNF658, IKZF3, ZNF329, ZNF652, SPDEF, NR2F2, TOPORS, ZNF233, ZNF12, ZNF70, OTX2, TBPL1, TEAD3, SEBOX, HMGA2, E2F8, SPZ1, CXXC5, GSC, ESRRA, ALX4, NOBOX, CHAMP1, KDM2A, OSR2, INSM1, VENTX, SCX, NEUROD6, ZBTB1, BRF2, PRDM9, HOXB4, ZNF324B, TIGD7, MBD2, PCGF6, REPIN1, ZSCAN10, NR5A1, NR2E1, TCFL5, MSANTD3, ZNF18, FOXJ1, SIM1, MKX, SP7, ZNF320, HOXA2, HNF1B, FERD3L, EGR2, ZNF736, EEA1, ZNF253, MAFA, ZNF155, BCL6B, TBX18, FOXO3, ZNF831, ZNF777, ZNF785, CREM, SNAPC4, GCM1, NANOG, FOXD1, ZNF484, HNF1A, E2F7, ESR1, PHF20, SKOR1, DLX6, ATF4, GBX1, NR1H4, ZNF786, GZF1, SOX12, HSF5, OVOL2, GLI4, FOXN3, BATF, SRCAP, ZNF101, ZBTB3, ZBTB26, ZNF396, ZNF778, DMRT2, TFAP4, ZNF318, NFE2L1, SON, MSC, KLF10, ZNF454, FOXD4L6, THAP5, ZNF213, IRF8, ZBTB32, ZIM3, ZNF365, TBX6, MNX1, FOXA1, ZNF205, LHX5, SNAPC5, SOX8, HOXB2, HOXA1, FOXD4L3, IRF4, HMX3, ZNF324, AKAP8L, ZNF260, SOX21, ZNF554, RUNX1, NME2, NFX1, FOXE1, HMGA1, ZNF14, STAT2, ZKSCAN3, FOXI2, TBX20, ONECUT2, CSRNP2, ATF7, CREB5, PAX4, ZBTB34, CREB3L2, SNAI3, ZNF774, HOXB6, IKZF1, BACH2, ZNF284, ZNF516, HAND1, MNT, ZBTB24, ZNF75A, ZNF782, LBX1, NANOGP8, FOXP4, NKX1-2, HOXC11, ZNF668, CEBPA, RELA, ETV7, ZNF511, CPEB1, RAD21, SMC3, LCOR, ZNF853, MBD1, ZNF608, ETV4, ZNF121, FOXF1, ZSCAN29, TCF21, ZNF764, GRHL2, HOXC13, ZNF184, ZNF138, PIN1, NR6A1, FOXR1, THAP2, NR2E3, MLXIPL, DMRT3, ZNF385A, ZNF789, ZNF25, ZNF174, NPAS3, ZBTB35, ZBTB25, SCAND3, ZSCAN21, ZNF705B, GSX1, ZNF219, CREBL2, MYOD1, RFX6, XBP1, BHLHE41, SOX1, ZNF16, YBX3, VEZF1, ZBTB44, ZNF134, POU2F3, ZNF276, RARA, FOXD4L4, ZNF487, RFX4, ZFP90, POU6F2, FLI1, ZNF700, ARID2, LMX1B, ZNF76, ZFHX2, PA2G4, GTF2I, CDX1, ZNF572, ZNF707, BHLHA15, THAP10, ZNF212, ZNF354C, ZMAT4, PTF1A, RORB, JRK, HOXC5, EBF2, TFAP2D, ZNF283, GCM2, HOXC4, ZNF136, ZNF397, ZNF230, ZBTB42, ZNF594, NR4A1, NFAT5, ZNF843, ZNF296, CHCHD3, ZNF879, ZNF26, ZNF311, FOXC2, HOXA6, NRF1, ZNF821, DPF1, ARID3B, RBPJL, SREBF1, TEF, KMT2A, ZNF114, FOSB, ZNF596, ZNF655, EVX1, ESRRB, FOXI1, ZNF354A, LIN28B, HOXC10, ZNF132, TBX21, PLAGL2, AEBP2, FOXP2, ZNF19, TAL2, STAT3, ZNF266, KLF6, ZNF703, L3MBTL1, ZNF740, KLF14, PRDM1, DLX3, TCF24, CDC5L, ZFP3, PRMT3, ZNF727, ZNF688, HOMEZ, ZNF33A, ETV6, ZNF135, ZBTB2, EMX2, ZSCAN23, PRDM6, ZNF140, TCF15, HBP1, BNC1, ZNF689, TP53, LHX6, NKX2-3, FEZF1, HOXB5, ZNF32, MTERF2, TFEC, ZNF181, ZNF74, HEY2, ZNF17, DOT1L, ATOH7, MEIS2, PAX2, PAX9, MGA, LHX3, ZNF335, ZSCAN30, EBF1, TCF4, ZNF280D, CREBZF, BHLHE22, CENPB, HOXC6, ZNF395, GLI1, NEUROD2, ZFP57, SOX10, ZNF331, CREB3L1, ZFP14, NKX6-3, ZNF641, TBX3, MTERF1, HOXB3, VAX1, ZNF227, ZBTB4, TFDP1, CAMTA2, EGR3, ZNF366, PAX1, CUX2, ZUP1, DEAF1, MAFF, ZNF716, ZBTB43, MTERF3, ZNF189, TCF20, ZNF384, ZNF180, NEUROD4, IRX6, MYRF, ZNF800, ZNF30, SCRT1, HIC1, MAX, ZSCAN2, ZNF23, ZNF268, HOXB7, ZIK1, TSHZ3, ZNF891, HNF4A, IRX5, BNC2, MXD3, PURG, ZKSCAN2, ASCL2, ZFP37, SMAD3, KLF2, SP1, ZNF169, TLX1, FOXH1, DDIT3, NFE2, ZFHX3, SIX4, NKX2-1, HOXC9, KLF13, SOX30, TSC22D1, PROX2, ZEB1, NKX2-4, ZNF598, ZNF341, THAP12, ZNF462, IRX3, MEOX2, NEUROG1, HIC2, ZNF195, SIX1, MYBL1, BPTF, VSX1, ATF5, LHX1, RFX3, ZSCAN16, HOXA7, USF2, ZNF277, RAX, ZSCAN12, PGR, ZNF200, ZNF224, POU4F3, GLYR1, KAT7, OTP, ANHX, CXXC1, NCOA2, VSX2, MYC, TET1, NAIF1, GATA6, FOXO1, SIM2, CEBPD, ZNF467, ZNF79, TBX5, TCF7L2, BARX1, HHEX, ZNF367, ZSCAN31, ZNF202, STAT5B, ZNF510, FOXN4, SP4, ADNP, ZNF746, NKX2-6, SP8, GTF2IRD1, PDX1, NFIB, BAZ2A, WT1, FOXA2, SOX17, ATF6B, ZNF112, JUNB, ZNF804B, GLI3, TTF1, ZNF221, FOXG1, ETS1, ZNF226, ZNF416, PITX3, TEAD1, POU6F1, ZNF518A, ZBTB14, TBX2, STAT5A, TFAP2A, PLAGL1, ZNF346, SNAI1, DNTTIP1, NR1D1, ZNF146, ZBTB45, HOXA11, ZNF232, SMAD9, TRAFD1, ZNF267, GFI1B, ARID5B, ZNF292, POU4F1, NR2F1, ZIC5, ZNF483, ZNF251, ZNF710, SMAD4, SP6, TGIF2, KDM2B, WIZ, ZNF92, ZIM2, AHRR, ZFPM2, ZBTB39, ZNF704, HIF3A, ZNF285, GLIS3, ASCL3, PHF19, ZNF747, GATA5, ZNF175, BARHL1, NFYA, NKX3-1, FLYWCH1, SMAD5, ZHX1, RXRB, ZFP41, HOXA13, ZNF646, OLIG2, ETV1, ZSCAN32, ZNF500, AKNA, FOXL1, ZNF215, OVOL1, ZNF280B, ZNF100, IRF5, ERG, TBX4, PRDM14, ZNF474, EHF, ZNF438, JDP2, ZNF37A, IKZF4, ASCL1, PRDM12, ZFP2, PRDM4, NKX6-2, HOXA3, HMBOX1, TBX1, ZNF84, ZNF24, SOHLH2, L3MBTL4, SCRT2, ZNF771, ZNF609, ZNF217, ZNF254, BSX, SKOR2, SOHLH1, HNF4G, ZNF706, ELK3, OLIG1, REXO4, HOXB9, JAZF1, ZNF229, NEUROG3, BMAL1, ZNF629, FOSL1, ZNF133, MSX2, IRX4, GTF2IRD2B, POU5F2, PHF21A, ZFP30, SOX6, ZNF735, SIX6, HINFP, RORA, ZNF391, PITX1, ZNF517, ZBTB12, MBD6, ZNF519, ZNF883, MXI1, ZNF337, RXRA, THYN1, LYL1, ZNF20, ZNF3, DACH1, KLF16, SCML4, SREBF2, STAT6, MYF5, E2F5, OVOL3, ZNF322, AIRE, SALL2, ZNF770, ZKSCAN5, ZNF177, ZSCAN26, HOXC8, FIZ1, CUX1, ZNF398, ZNF623, NRL, SP2, GATA4, JUND, PBX2, SETBP1, HOXC12, INSM2, ZNF713, TBXT, ZKSCAN4, MAZ, MZF1, EGR1, NFIL3, BACH1, BCL11B, SOX5, ZFTA, CEBPB, DLX5, TSHZ1, IRF1, ISX, FOXM1, SALL1, ZNF257, BARX2, ALX1, ZBED4, PPARA, ZNF451, IRX1, FOXK1, HOXA10, TWIST1, RUNX2, ELF5, SALL4, ZNF208, XPA, KLF1, ZNF479, CTCFL, SGSM2, FOS, IRX2, POU3F2, FBXL19, ZNF239, PAX5, ZNF354B, ZNF236, ZBTB9, MLXIP, ZNF211, GTF3A, BMAL2, TBX10, ZNF160, RBAK, ZFP64, MYRFL, TFCP2, DLX4, TLX3, HSF4, ZNF222, ZNF214, PATZ1, ZFAT, HMX2, PHF1, ZNF521, MLX, CREB3, HOXA5, FOXQ1, L3MBTL3, ZNF143, NFKB2, ZNF618, ESR2, ZNF503, MSANTD4, FOXB2, CREB3L3, NR3C1, ZNF485, ZBTB7A, NFYB, ZFP1, SPIC, THRA, SETDB2, RBCK1, DMRT1, FOXB1, ZIC2, TERF2, CENPT, HLF, NFATC4, ZNF10, PAX6, HOXA9, TRERF1, PRDM15, CEBPG, PPARD, DBX1, SNAI2, ARNT2, ZFP82, ZNF274, HIVEP1, ZKSCAN8, ZNF524, ZNF117, NKX2-2, ZBED3, HMGN3, THAP7, PRDM13, ZNF248, ZNF282, ZBED5, PRDM10, CDX2, VDR, PLAG1, SPI1, DBX2, ZFP28, BATF2, ZNF165, TGIF1, ZNF225, ARID3C, HSF1, TCF12, ZNF302, NANOGNB, PURB, ZNF256, ZHX3, TIGD6, ZBTB16, ZNF22, TIGD3, PKNOX2, KLF4, ZNF107, ZNF783
Column: 41467_2022_31337_MOESM5_ESM.xlsx-Sheet1-CTCF
Caption: Supplementary Data 1

Paper: PMC9240038
